Paper: PMC11951896
Gene lists read by software from the paper's tables and supplementary files (Rummagene). Names were converted to human gene symbols, whatever the organism studied; row order is not kept.

Column: sj-xlsx-2-bbi-10.1177_11779322251325390.xlsx-Table_2-Unnamed_0
Genes (1619): AANAT, ABCA1, ABCA7, ABCG1, ACHE, ACO1, ACOT9, ACSM1, ACTG2, ACTL6A, ACTN2, ADAD1, ADAM18, ADAM8, ADAMDEC1, ADAMTS9, ADAMTSL4, ADAP1, ADCY5, ADGRE1, ADGRE2, ADGRF3, ADGRG3, ADGRG7, ADIG, ADIRF, ADRA1B, AFF2, AFM, AFMID, AGBL2, AGRN, AGRP, AHNAK2, AHRR, AHSA1, AIM2, AKR1E2, ALAS2, ALDH1A2, ALDH3B2, ALOX12B, ALOX15B, ALOX5, AMFR, AMPD2, AMY1C, ANGPTL3, ANGPTL7, ANK2, ANKFY1, ANKRD13B, ANKRD60, ANO2, ANTXR2, AOAH, AP5B1, APLP1, APOA2, APOBEC3A, APOBEC3B, APOBEC3G, APOBEC3H, APOBR, APOL1, APOL2, APOL4, AQP7, AQP9, ARAP1, ARC, AREG, ARHGAP26, ARHGAP45, ARHGEF25, ARID4B, ARL11, ARL13A, ARL14EPL, ART1, ARX, ASF1A, ASF1B, ASMT, ASPRV1, ASTN2, ATAD3C, ATF5, ATG16L2, ATG9B, ATP10A, ATP1A2, ATP1A3, ATP5F1A, ATRIP, ATXN3, AURKAIP1, AVP, AWAT2, AXL, AZGP1, B3GNT8, BABAM2, BACH1, BACH2, BANF2, BAP1, BATF2, BATF3, BAZ1A, BCAN, BCDIN3D, BCL11A, BCL2L14, BCL3, BCL6, BEST1, BEST4, BET1L, BGLAP, BIN3, BIRC5, BLOC1S1, BLTP1, BMP7, BOK, BOLL, BPI, BPIFB2, BPNT1, BRCA2, BRDT, BRICD5, BRINP1, BRINP2, BRINP3, BST1, BST2, BTBD19, BTBD9, BTK, BTLA, BTN2A1, BTN3A1, BTN3A2, BTN3A3, C10orf105, C10orf90, C12orf42, C17orf107, C19orf73, C1GALT1, C1QA, C1QB, C1QC, C1QTNF7, C1orf105, C1orf185, C1orf232, C1orf54, C1orf87, C4A, C4B, C4orf33, C4orf51, C6orf58, C8orf58, C8orf74, C8orf89, CA5A, CACNA1B, CACNA1E, CACNG2, CACNG7, CALY, CAMK1G, CAMK2B, CAMP, CAMSAP3, CAPNS1, CARD16, CASKIN1, CASP1, CASP10, CASP5, CATSPERH, CBLIF, CC2D2A, CCDC106, CCDC141, CCDC192, CCDC194, CCDC198, CCDC30, CCER2, CCL18, CCL19, CCL2, CCL21, CCL22, CCL23, CCL25, CCL26, CCL27, CCL3, CCL4L2, CCL7, CCL8, CCN2, CCNL1, CCR1, CCR3, CCR7, CCRL2, CD177, CD1D, CD1E, CD2, CD207, CD22, CD300A, CD300E, CD300LD, CD33, CD37, CD38, CD3G, CD44, CD47, CD6, CD69, CD70, CD72, CD74, CD79A, CD79B, CD80, CDC25C, CDH23, CDH5, CDKL1, CDO1, CDRT15, CEACAM21, CEACAM3, CELF4, CENPB, CENPU, CEP295NL, CFAP221, CFAP251, CFAP54, CFAP70, CFB, CFHR3, CFTR, CGB2, CH25H, CHD1, CHGA, CHMP5, CHRNB2, CHRNB3, CHST15, CHST5, CHST8, CHSY1, CIB3, CIB4, CIDEA, CIMAP1C, CLCA2, CLDN18, CLEC12A, CLEC12B, CLEC18B, CLEC1B, CLEC4C, CLEC4D, CLEC4E, CLEC5A, CLEC6A, CLEC9A, CLIC3, CLPSL1, CMKLR1, CMPK2, CMTR1, CNBD1, CNGB3, CNIH2, CNNM1, CNNM2, CNOT11, CNP, CNR2, COL18A1, COL1A1, COL22A1, COL23A1, COL25A1, COL2A1, COL5A1, COL6A3, COMMD6, CORO1A, CORO6, COX4I2, COX5A, COX6A2, COXFA4L2, CPB1, CPLX2, CPNE4, CPNE5, CPQ, CR1, CR1L, CRABP1, CRB1, CRB2, CREB5, CREM, CRHR1, CRISPLD2, CRLF2, CRNN, CRTAC1, CRYBB1, CSAG2, CSAG3, CSF2, CSF2RB, CSF3R, CSGALNACT1, CSNK1D, CSRNP1, CST1, CST6, CT55, CTDSP1, CTLA4, CTNNB1, CTNND2, CTR9, CTRL, CTSF, CTSL, CTSV, CX3CL1, CXCL10, CXCL11, CXCL12, CXCL13, CXCL14, CXCL2, CXCL5, CXCL8, CXCR1, CXCR2, CXorf49, CXorf49B, CXorf65, CYLC1, CYP27B1, CYP2C18, CYP3A7, CYP4F3, CYREN, CYTH4, CYTL1, DAB2IP, DCD, DCLK1, DCLK2, DCST2, DDC, DDIT3, DDX60, DDX60L, DEFA1B, DEFA3, DEFB103A, DEFB103B, DEFB106A, DEFB108B, DEFB110, DEFB130A, DEFB130B, DENND3, DEPDC1B, DES, DGAT2, DGKG, DGLUCY, DHRS13, DHX33, DHX34, DHX58, DISC1, DLK1, DLX2, DMBT1, DMRTC2, DNAH17, DNAH8, DOCK8, DOK7, DPCD, DPPA4, DPYSL4, DRAP1, DRC7, DTX1, DTX3L, DUSP1, DUSP15, DUSP9, E2F8, EBF1, EBF4, ECE1, ECM1, EDDM3B, EDEM3, EDN1, EEF1A1, EEF1B2, EEF1G, EEF2, EFCAB13, EGR4, EIF2AK2, EIF3CL, EIF4E3, EIF4EBP2, ELF1, ELFN2, EMID1, EML6, EMX2, ENDOU, ENDOV, ENPEP, EOMES, EPB42, EPHA1, EPHB1, EPSTI1, EQTN, ERLIN2, ERVMER34-1, ESPNL, ETDA, ETDC, ETV7, EXOC3L1, EXOC3L4, EXOSC4, EXTL1, F10, F2, F5, F7, FABP5, FAM107A, FAM114A1, FAM131C, FAM209B, FAM20A, FAM25A, FAM25C, FANCA, FANCD2OS, FAP, FATE1, FAU, FBN3, FBXL5, FBXO2, FBXO39, FBXO6, FCAR, FCER1A, FCER2, FCGR1A, FCGR2A, FCGR2B, FCGR3B, FCN1, FCRL1, FCRL4, FCRL6, FDCSP, FEM1A, FERMT3, FES, FFAR2, FFAR3, FGD3, FGD4, FGF21, FGF23, FGF6, FHL1, FIBCD1, FIS1, FKTN, FMO2, FMR1, FNDC1, FOS, FOSB, FOXP3, FPR1, FPR3, FREM3, FRMPD2, FST, FUT7, FZD5, G0S2, GABBR1, GABBR2, GADD45B, GAGE12B, GAGE12F, GAL, GALK1, GALNT8, GALNT9, GAST, GBP1, GBP4, GBP5, GC, GCA, GCG, GCH1, GCM1, GCNT7, GDF7, GDNF, GFY, GGT1, GGTLC2, GHRHR, GIMAP5, GIMAP6, GLOD5, GLRB, GLRX5, GLTP, GLYATL2, GNAT2, GNG8, GOLGA2, GOLGA6A, GOLGA6B, GOLGA7, GON4L, GP9, GPATCH11, GPCPD1, GPHB5, GPLD1, GPM6A, GPR155, GPR19, GPR21, GPR4, GPR85, GRAMD1A, GRAPL, GRB14, GRIA3, GRIFIN, GRIK4, GRM3, GTPBP1, GTPBP2, GYPB, GYS1, GZMB, GZMH, GZMK, H1-2, H1-5, H1-6, H2AB3, H2AC11, H2AC12, H2AC14, H2AC16, H2AC17, H2AC20, H2AC21, H2AC6, H2AC8, H2AL3, H2BC10, H2BC11, H2BC12, H2BC14, H2BC17, H2BC3, H2BC5, H2BC7, H2BK1, H3C1, H3C10, H3C11, H3C2, H3C3, H3C7, H4C11, H4C12, H4C14, H4C2, H4C3, H4C4, H4C6, H4C8, HAPLN1, HAVCR1, HAVCR2, HBA1, HBA2, HBB, HBG1, HCAR2, HCAR3, HCFC1, HCK, HDAC4, HEATR5B, HELZ2, HERC5, HERC6, HES4, HESX1, HEY1, HGF, HIP1R, HIVEP2, HKDC1, HLA-A, HLA-B, HLA-DOB, HLA-DQA1, HLA-DQB2, HLA-DRB1, HLA-DRB5, HLA-E, HLA-F, HLA-G, HLX, HMBS, HMGB2, HMMR, HNF1A, HNRNPA1L3, HPGD, HRK, HSD3B1, HSH2D, HSPA6, HSPB7, HSPB9, HSPBP1, HTN3, HTR3A, ICA1L, IDO1, IFI16, IFI27, IFI35, IFI44, IFI44L, IFI6, IFIH1, IFIT1, IFIT2, IFIT3, IFIT5, IFITM1, IFITM3, IFNA1, IFNA10, IFNA13, IFNA16, IFNA7, IFNB1, IFNL1, IFNL2, IFNL3, IFRD1, IGDCC4, IGSF11, IGSF23, IGSF9B, IHO1, IKZF3, IL10, IL12A, IL17RA, IL18R1, IL1A, IL1B, IL1R1, IL1R2, IL1RAPL1, IL27, IL2RA, IL36A, IL36RN, IL4I1, IL4R, IL5, IL6, IL9R, IMMP1L, IMPG1, INHBE, INKA2, INMT, INPP5D, INS, INSM1, IPO4, IQCF2, IQSEC1, IQSEC3, IRF1, IRF2, IRF4, IRF7, IRF9, ISG15, ISG20, ISY1-RAB43, ITGA2B, ITGA7, ITGAD, ITGAM, ITGAX, IVNS1ABP, JADE2, JCAD, JCHAIN, JMJD6, JMJD7, JUNB, KAT2A, KATNBL1, KBTBD2, KCNA3, KCND1, KCNH7, KCNIP3, KCNJ11, KCNJ15, KCNJ2, KCNJ3, KCNK7, KCNQ2, KCNS1, KCNT1, KCTD21, KCTD3, KCTD8, KDM6B, KHDRBS3, KIAA0040, KIF12, KIF1A, KIF3C, KIRREL2, KIRREL3, KLF15, KLHDC7B, KLK11, KLLN, KLRC1, KLRC4, KNCN, KPRP, KPTN, KRT1, KRT13, KRT39, KRT5, KRT78, KRTAP1-1, KRTAP12-3, KRTAP4-2, KY, L1CAM, LAG3, LAMB3, LAMC3, LAMP3, LAMP5, LAMTOR2, LAP3, LAT2, LBX2, LCE1C, LCE3A, LCE6A, LCE7A, LCMT2, LDB2, LEMD1, LGALS13, LGALS3BP, LGALS9, LGR6, LILRA2, LILRA5, LILRA6, LILRB2, LILRB3, LILRB5, LIMD2, LIMK2, LIN37, LIPA, LIPF, LIPK, LITAF, LKAAEAR1, LMNB1, LMO2, LMO3, LMTK1, LOC102724560, LOC128092249, LOC128125817, LOC128706665, LOC128706666, LOC400499, LPAR2, LPAR4, LPIN2, LRCOL1, LRFN4, LRG1, LRRC37A3, LRRC4C, LRRC7, LRRC72, LRRC9, LRRK2, LRTM1, LRTM2, LVRN, LY6D, LY6E, LY6G6F-LY6G6D, LY96, LYN, LYPD4, LYPD8, LYRM7, LYZL6, MAB21L3, MAFF, MAGEA2B, MAP1LC3B2, MAP2K3, MAPDA, MAPT, MARCKSL1, MATN1, MBOAT2, MBOAT7, MCCD1, MCEMP1, MCF2, MCTP2, MCUB, MDK, MEFV, MEIKIN, MEIOB, MEX3D, MFAP2, MICB, MIIP, MIMS2, MIURF, MKI67, MLC1, MLKL, MLLT6, MMP17, MMP25, MMP26, MNDA, MOV10, MRGPRX4, MROH2A, MRPL41, MS4A14, MS4A15, MS4A4A, MSMP, MSR1, MSRB1, MSX1, MT1H, MT1HL1, MT2A, MT4, MTFR2, MTHFS, MTSS1, MUC7, MUSTN1, MX1, MX2, MXD3, MYBL1, MYBPC2, MYBPC3, MYBPHL, MYH10, MYH7B, MYL1, MYO18B, MYO3B, MYOM1, MYOZ3, MYRFL, MZB1, NABP1, NADK, NAIP, NAMPT, NANOGP8, NBN, NCALD, NCAM1, NCF1, NCR1, NCR3, NDEL1, NDUFV3, NEDD8-MDP1, NEDD9, NELL1, NETO1, NEUROD1, NEUROD2, NFE2, NFIL3, NFKB2, NFKBID, NHS, NIM1K, NKAIN2, NKD2, NLRC5, NLRP12, NLRP5, NLRP6, NLRP9, NMI, NMNAT3, NMRK2, NOD2, NOG, NONO, NOTCH1, NPDC1, NPR1, NPS, NPY1R, NR1I3, NR4A2, NRSN1, NRXN1, NSMAF, NT5C3A, NT5DC4, NTF4, NTM, NTNG2, NUB1, NUDT3, NUP214, NUPR1, NUTM2E, NXT1, OAS1, OAS2, OAS3, OASL, OLR1, OOSP1, OPCML, OPN1MW, OPRD1, OPTN, OR13D1, OR1F1, OR1L4, OR4A15, OR4A5, OR4K14, OR51I1, OR52B6, OR52D1, OR52I1, OR52K2, OR52M1, OR52N1, OR52N4, OR52W1, OR56B1, OR5K4, OR6K6, OR6N1, OR8G5, OR8H3, OSBPL1A, OSM, OSTN, OTOF, OTOG, P2RX5, P3H2, PABPC1, PABPN1L, PACSIN2, PADI2, PAG1, PAGE2, PALM2AKAP2, PALS2, PAPLN, PAQR8, PARP10, PARP12, PARP14, PARP8, PARP9, PAX5, PCDH9, PCDHA5, PCDHGA10, PCMTD2, PCSK5, PDCD1LG2, PDE2A, PDE6H, PDGFA, PDGFB, PDGFRB, PDGFRL, PDIA2, PDLIM7, PEDS1-UBE2V1, PELI1, PERM1, PEX16, PFKFB3, PGAP2, PGGHG, PGLYRP1, PGLYRP4, PGS1, PHACTR1, PHF11, PHF12, PHF21A, PHF21B, PHGR1, PHOSPHO2, PHRF1, PIGY, PIK3IP1, PIK3R5, PITPNM3, PKDCC, PLA2G12B, PLA2G15, PLA2G2A, PLAAT2, PLAAT4, PLAUR, PLCB2, PLEKHG2, PLEKHG6, PLEKHN1, PLGLB1, PLIN4, PLIN5, PLLP, PLPP4, PLSCR1, PLSCR2, PLXNC1, PMAIP1, PMCH, PML, POLG, POMC, POU3F1, PP2D1, PPARG, PPCDC, PPEF2, PPM1K, PPM1N, PPP1R10, PPP1R1B, PPP1R3B, PPP1R9A, PPY, PRAC1, PRIM2, PRIMPOL, PRKCB, PRKCH, PRKG1, PRL, PRM3, PRMT7, PRND, PROCR, PROM2, PRR4, PRRX2, PRSS37, PRTN3, PSD, PSG11, PSG3, PSG9, PSMB10, PSMB8, PSMB9, PSME2, PTCH2, PTEN, PTGES3L-AARSD1, PTGIR, PTGS2, PTMS, PTPRCAP, PTPRE, PTTG2, PTX3, PTX4, PYDC1, PYDC2, PYGM, PZP, QPCT, QRICH2, QTGAL, RAB12, RAB24, RAB3IL1, RAB41, RACGAP1, RACK1, RAG2, RAMP3, RAP1GAP, RARRES2, RASD1, RASGRF1, RASGRP2, RASGRP4, RASL10B, RASL12, RASSF4, RBCK1, RBKS, RBM23, RBMS3, RBMY1D, RBP7, RCVRN, RDH8, REC8, REM2, RERG, RERGL, RETNLB, REXO5, RFX4, RGS13, RGS16, RGS2, RHBDF2, RHOH, RIGI, RIMBP3, RIMS1, RIPOR2, RLN3, RMI2, RNASE12, RNF128, RNF144A, RNF148, RNF17, RNF213, RNF24, RNF25, RNLS, ROM1, RPGR, RPL13, RPL15, RPL19, RPL22, RPL23A, RPL3, RPL32, RPL35, RPL36A-HNRNPH2, RPL4, RPL7, RPL8, RPL9, RPS14, RPS15, RPS17, RPS2, RPS29, RPS3A, RPS4X, RPS5, RPS6, RPS6KA6, RPS9, RRAD, RSAD2, RSPO3, RTEL1, RTN2, RTN4RL2, RTP4, RUBCNL, RUFY4, RUMY1, RXFP1, RXRA, RYR1, S100A8, S100A9, S100P, S1PR4, SACK1A, SAMD11, SAMD13, SAMD9, SAMD9L, SAMSN1, SAT1, SATL1, SBNO2, SCGB1C2, SCGB1D1, SCGB1D2, SCGB1D4, SCGB2A2, SCGB3A1, SCN1B, SCO2, SCYGR2, SCYGR6, SCYL3, SDC3, SDK2, SECTM1, SEL1L2, SELL, SEMA3B, SENP7, SERPINA1, SERPINA9, SERPINB1, SERPINE2, SERPINE3, SERPING1, SERPINI1, SERTM2, SET, SEZ6, SEZ6L, SFRP4, SGPP1, SH2B2, SH2D5, SH3GL2, SHBG, SHC2, SHFL, SHISA5, SHROOM1, SIGLEC1, SIGLEC12, SIGLEC14, SIGLEC5, SIPA1L1, SIRPA, SIRPB1, SIRPD, SLC11A1, SLC12A1, SLC12A5, SLC16A1, SLC16A3, SLC19A1, SLC1A3, SLC22A1, SLC22A17, SLC25A28, SLC25A37, SLC25A47, SLC25A48, SLC25A6, SLC2A14, SLC2A2, SLC35D3, SLC35F2, SLC38A11, SLC38A5, SLC43A1, SLC4A9, SLC6A15, SLC7A4, SLC8A2, SLC9A2, SLC9A8, SLFN5, SLITRK2, SLITRK4, SLX9, SMC4, SMCHD1, SMCO2, SMCP, SMIM10L3, SMIM22, SMIM24, SMIM40, SMR3B, SMTNL1, SMURF2, SNAP91, SNRPD2, SNX31, SOCS3, SP100, SP110, SP140, SP140L, SPACA1, SPACA5B, SPACA7, SPACDR, SPAG11B, SPATA32, SPATS2L, SPDYE21, SPDYE4, SPIC, SPINK1, SPINK5, SPINK9, SPP2, SPRED3, SPRR2B, SPRR3, SPTA1, SRGAP1, SRSF12, SSH1, SSNA1, SSTR3, SSX1, ST3GAL2, ST8SIA6, STAG2, STAR, STARD6, STAT1, STAT2, STAT5A, STAT5B, STC2, STMN2, STUM, STX3, STX4, SULT2B1, SULT6B1, SUN2, SUSD4, SV2A, SVEP1, SVIL, SYNPO, SYT12, TAC1, TACR1, TAF11L6, TAF9, TAFA1, TAGAP, TAMALIN, TANK, TAP1, TAP2, TAS2R40, TAS2R60, TBC1D3E, TBX19, TBX3, TCIRG1, TCL1A, TDO2, TDRD5, TDRD7, TDRD9, TECPR2, TENM2, TENT5A, TFF1, TFF3, TG, TGM2, TGM3, TGM7, THBD, THBS3, THBS4, THRSP, TICAM2, TIGIT, TIMD4, TIMM10, TIPE2, TLDC2, TLE4, TLR1, TLR10, TLR4, TLX1, TMCC3, TMEM100, TMEM131L, TMEM140, TMEM150B, TMEM184B, TMEM185B, TMEM252, TMEM255B, TMEM265, TMEM31, TMEM38A, TMEM86B, TMEM88, TMPRSS11B, TMPRSS11D, TMSB10, TMSB4X, TNFAIP2, TNFAIP6, TNFRSF10B, TNFRSF10C, TNFRSF11B, TNFRSF17, TNFRSF1A, TNFRSF8, TNFSF10, TNFSF13B, TNFSF14, TNFSF8, TNNT3, TOM1, TOMM40L, TOR1B, TOX3, TP53, TRAF3IP3, TRANK1, TRAPPC11, TRARG1, TREH, TREML1, TREML2, TREML4, TREX1, TRIB1, TRIM14, TRIM15, TRIM21, TRIM22, TRIM25, TRIM38, TRIM5, TRIM55, TRIM69, TRIM72, TRMT1, TRMT2B, TRMT9B, TRO, TRPC6, TRPV5, TSHZ2, TSLIG1, TSPO2, TSPOAP1, TTC21A, TTLL8, TULP2, TULP4, TXLNA, TYMP, TYR, TYRP1, TYW3, UACA, UBA7, UBB, UBD, UBE2L6, UBE2U, UBQLN3, UBQLNL, UBR1, UCKL1, UGT2A1, UGT3A2, ULBP3, UMAD1, UNC13A, UNC13C, UNC13D, UNC5A, USP15, USP18, USP32, USP35, UTS2, VAMP5, VASP, VAV1, VAX1, VMO1, VNN2, VPREB3, VPS13D, VPS9D1, VSNL1, VSTM2A, WARS1, WDR64, WDR70, WDR74, WDR91, WFDC13, WFDC3, WFDC5, WFDC8, WFDC9, WNT10B, WNT2B, WSB1, XAF1, XCL2, XPO6, XRN1, ZBP1, ZBTB20, ZBTB7B, ZC3H12A, ZC3H6, ZC4H2, ZCCHC18, ZCCHC2, ZFP36, ZFP69, ZFPM1, ZNF114, ZNF200, ZNF276, ZNF280B, ZNF302, ZNF317, ZNF354B, ZNF366, ZNF429, ZNF438, ZNF442, ZNF454, ZNF470, ZNF585B, ZNF66, ZNF687, ZNF705A, ZNF728, ZNF77, ZNF90, ZNF91, ZNFX1, ZNG1C, ZNG1E, ZPR1, ZYG11A

Column: sj-xlsx-2-bbi-10.1177_11779322251325390.xlsx-Table_2-Unnamed_1
Genes (1614): AANAT, ABCA1, ABCA7, ABCG1, ACHE, ACO1, ACOT9, ACSM1, ACTG2, ACTL6A, ACTN2, ADAD1, ADAM18, ADAM8, ADAMDEC1, ADAMTS9, ADAMTSL4, ADAP1, ADCY5, ADGRE1, ADGRE2, ADGRF3, ADGRG3, ADGRG7, ADIG, ADIRF, ADRA1B, AFF2, AFM, AFMID, AGBL2, AGRN, AGRP, AHNAK2, AHRR, AHSA1, AIM2, AKR1E2, ALAS2, ALDH1A2, ALDH3B2, ALOX12B, ALOX15B, ALOX5, AMFR, AMPD2, AMY1C, ANGPTL3, ANGPTL7, ANK2, ANKFY1, ANKRD13B, ANKRD60, ANO2, ANTXR2, AOAH, AP5B1, APLP1, APOA2, APOBEC3A, APOBEC3B, APOBEC3G, APOBEC3H, APOBR, APOL1, APOL2, APOL4, AQP7, AQP9, ARAP1, ARC, AREG, ARHGAP26, ARHGAP45, ARHGEF25, ARID4B, ARL11, ARL13A, ARL14EPL, ART1, ARX, ASF1A, ASF1B, ASMT, ASPRV1, ASTN2, ATAD3C, ATF5, ATG16L2, ATG9B, ATP10A, ATP1A2, ATP1A3, ATP5F1A, ATRIP, ATXN3, AURKAIP1, AVP, AWAT2, AXL, AZGP1, B3GNT8, BABAM2, BACH1, BACH2, BANF2, BAP1, BATF2, BATF3, BAZ1A, BCAN, BCDIN3D, BCL11A, BCL2L14, BCL3, BCL6, BEST1, BEST4, BET1L, BGLAP, BIN3, BIRC5, BLOC1S1, BLTP1, BMP7, BOK, BOLL, BPI, BPIFB2, BPNT1, BRCA2, BRDT, BRICD5, BRINP1, BRINP2, BRINP3, BST1, BST2, BTBD19, BTBD9, BTK, BTLA, BTN2A1, BTN3A1, BTN3A2, BTN3A3, C10orf105, C10orf90, C12orf42, C17orf107, C19orf73, C1GALT1, C1QA, C1QB, C1QC, C1QTNF7, C1orf105, C1orf185, C1orf232, C1orf54, C1orf87, C4A, C4B, C4orf33, C4orf51, C6orf58, C8orf58, C8orf74, C8orf89, CA5A, CACNA1B, CACNA1E, CACNG2, CACNG7, CALY, CAMK1G, CAMK2B, CAMP, CAMSAP3, CAPNS1, CARD16, CASKIN1, CASP1, CASP10, CASP5, CATSPERH, CBLIF, CC2D2A, CCDC106, CCDC141, CCDC192, CCDC194, CCDC198, CCDC30, CCER2, CCL18, CCL19, CCL2, CCL21, CCL22, CCL23, CCL25, CCL26, CCL27, CCL3, CCL4L2, CCL7, CCL8, CCN2, CCNL1, CCR1, CCR3, CCR7, CCRL2, CD177, CD1D, CD1E, CD2, CD207, CD22, CD300A, CD300E, CD300LD, CD33, CD37, CD38, CD3G, CD44, CD47, CD6, CD69, CD70, CD72, CD74, CD79A, CD79B, CD80, CDC25C, CDH23, CDH5, CDKL1, CDO1, CDRT15, CEACAM21, CEACAM3, CELF4, CENPB, CENPU, CEP295NL, CFAP221, CFAP251, CFAP54, CFAP70, CFB, CFHR3, CFTR, CGB2, CH25H, CHD1, CHGA, CHMP5, CHRNB2, CHRNB3, CHST15, CHST5, CHST8, CHSY1, CIB3, CIB4, CIDEA, CIMAP1C, CLCA2, CLDN18, CLEC12A, CLEC12B, CLEC18B, CLEC1B, CLEC4C, CLEC4D, CLEC4E, CLEC5A, CLEC6A, CLEC9A, CLIC3, CLPSL1, CMKLR1, CMPK2, CMTR1, CNBD1, CNGB3, CNIH2, CNNM1, CNNM2, CNOT11, CNP, CNR2, COL18A1, COL1A1, COL22A1, COL23A1, COL25A1, COL2A1, COL5A1, COL6A3, COMMD6, CORO1A, CORO6, COX4I2, COX5A, COX6A2, COXFA4L2, CPB1, CPLX2, CPNE4, CPNE5, CPQ, CR1, CR1L, CRABP1, CRB1, CRB2, CREB5, CREM, CRHR1, CRISPLD2, CRLF2, CRNN, CRTAC1, CRYBB1, CSAG2, CSAG3, CSF2, CSF2RB, CSF3R, CSGALNACT1, CSNK1D, CSRNP1, CST1, CST6, CT55, CTDSP1, CTLA4, CTNNB1, CTNND2, CTR9, CTRL, CTSF, CTSL, CTSV, CX3CL1, CXCL10, CXCL11, CXCL12, CXCL13, CXCL14, CXCL2, CXCL5, CXCL8, CXCR1, CXCR2, CXorf49, CXorf49B, CXorf65, CYLC1, CYP27B1, CYP2C18, CYP3A7, CYP4F3, CYREN, CYTH4, CYTL1, DAB2IP, DCD, DCLK1, DCLK2, DCST2, DDC, DDIT3, DDX60, DDX60L, DEFA1B, DEFA3, DEFB103A, DEFB103B, DEFB106A, DEFB108B, DEFB110, DEFB130A, DEFB130B, DENND3, DEPDC1B, DES, DGAT2, DGKG, DGLUCY, DHRS13, DHX33, DHX34, DHX58, DISC1, DLK1, DLX2, DMBT1, DMRTC2, DNAH17, DNAH8, DOCK8, DOK7, DPCD, DPPA4, DPYSL4, DRAP1, DRC7, DTX1, DTX3L, DUSP1, DUSP15, DUSP9, E2F8, EBF1, EBF4, ECE1, ECM1, EDDM3B, EDEM3, EDN1, EEF1A1, EEF1B2, EEF1G, EEF2, EFCAB13, EGR4, EIF2AK2, EIF3CL, EIF4E3, EIF4EBP2, ELF1, ELFN2, EMID1, EML6, EMX2, ENDOU, ENDOV, ENPEP, EOMES, EPB42, EPHA1, EPHB1, EPSTI1, EQTN, ERLIN2, ERVMER34-1, ESPNL, ETDA, ETDC, ETV7, EXOC3L1, EXOC3L4, EXOSC4, EXTL1, F10, F2, F5, F7, FABP5, FAM107A, FAM114A1, FAM131C, FAM209B, FAM20A, FAM25A, FAM25C, FANCA, FANCD2OS, FAP, FATE1, FAU, FBN3, FBXL5, FBXO2, FBXO39, FBXO6, FCAR, FCER1A, FCER2, FCGR1A, FCGR2A, FCGR2B, FCGR3B, FCN1, FCRL1, FCRL4, FCRL6, FDCSP, FEM1A, FERMT3, FES, FFAR2, FFAR3, FGD3, FGD4, FGF21, FGF23, FGF6, FHL1, FIBCD1, FIS1, FKTN, FMO2, FMR1, FNDC1, FOS, FOSB, FOXP3, FPR1, FPR3, FREM3, FRMPD2, FST, FUT7, FZD5, G0S2, GABBR1, GABBR2, GADD45B, GAGE12F, GAGE2E, GAL, GALK1, GALNT8, GALNT9, GAST, GBP1, GBP4, GBP5, GC, GCA, GCG, GCH1, GCM1, GCNT7, GDF7, GDNF, GFY, GGT1, GGTLC2, GHRHR, GIMAP5, GIMAP6, GLOD5, GLRB, GLRX5, GLTP, GLYATL2, GNAT2, GNG8, GOLGA2, GOLGA6A, GOLGA6B, GOLGA7, GON4L, GP9, GPATCH11, GPCPD1, GPHB5, GPLD1, GPM6A, GPR155, GPR19, GPR21, GPR4, GPR85, GRAMD1A, GRAPL, GRB14, GRIA3, GRIFIN, GRIK4, GRM3, GTPBP1, GTPBP2, GYPB, GYS1, GZMB, GZMH, GZMK, H1-2, H1-5, H1-6, H2AB3, H2AC11, H2AC12, H2AC14, H2AC16, H2AC17, H2AC20, H2AC21, H2AC6, H2AC8, H2AL3, H2BC10, H2BC11, H2BC12, H2BC14, H2BC17, H2BC3, H2BC5, H2BC7, H2BK1, H3C1, H3C10, H3C11, H3C2, H3C3, H3C7, H4C11, H4C12, H4C14, H4C2, H4C3, H4C4, H4C6, H4C8, HAPLN1, HAVCR1, HAVCR2, HBA1, HBA2, HBB, HBG1, HCAR2, HCAR3, HCFC1, HCK, HDAC4, HEATR5B, HELZ2, HERC5, HERC6, HES4, HESX1, HEY1, HGF, HIP1R, HIVEP2, HKDC1, HLA-A, HLA-B, HLA-DOB, HLA-DQA1, HLA-DQB2, HLA-DRB1, HLA-DRB5, HLA-E, HLA-F, HLA-G, HLX, HMBS, HMGB2, HMMR, HNF1A, HNRNPA1L3, HPGD, HRK, HSD3B1, HSH2D, HSPA6, HSPB7, HSPB9, HSPBP1, HTN3, HTR3A, ICA1L, IDO1, IFI16, IFI27, IFI35, IFI44, IFI44L, IFI6, IFIH1, IFIT1, IFIT2, IFIT3, IFIT5, IFITM1, IFITM3, IFNA1, IFNA10, IFNA13, IFNA16, IFNA7, IFNB1, IFNL1, IFNL2, IFNL3, IFRD1, IGDCC4, IGSF11, IGSF23, IGSF9B, IHO1, IKZF3, IL10, IL12A, IL17RA, IL18R1, IL1A, IL1B, IL1R1, IL1R2, IL1RAPL1, IL27, IL2RA, IL36A, IL36RN, IL4I1, IL4R, IL5, IL6, IL9R, IMMP1L, IMPG1, INHBE, INKA2, INMT, INPP5D, INS, INSM1, IPO4, IQCF2, IQSEC1, IQSEC3, IRF1, IRF2, IRF4, IRF7, IRF9, ISG15, ISG20, ISY1-RAB43, ITGA2B, ITGA7, ITGAD, ITGAM, ITGAX, IVNS1ABP, JADE2, JCAD, JCHAIN, JMJD6, JMJD7, JUNB, KAT2A, KATNBL1, KBTBD2, KCNA3, KCND1, KCNH7, KCNIP3, KCNJ11, KCNJ15, KCNJ2, KCNJ3, KCNK7, KCNQ2, KCNS1, KCNT1, KCTD21, KCTD3, KCTD8, KDM6B, KHDRBS3, KIAA0040, KIF12, KIF1A, KIF3C, KIRREL2, KIRREL3, KLF15, KLHDC7B, KLK11, KLLN, KLRC1, KLRC4, KNCN, KPRP, KPTN, KRT1, KRT13, KRT39, KRT5, KRT78, KRTAP1-1, KRTAP12-3, KRTAP4-2, KY, L1CAM, LAG3, LAMB3, LAMC3, LAMP3, LAMP5, LAMTOR2, LAP3, LAT2, LBX2, LCE1C, LCE3A, LCE6A, LCE7A, LCMT2, LDB2, LEMD1, LGALS13, LGALS3BP, LGALS9, LGR6, LILRA2, LILRA5, LILRA6, LILRB2, LILRB3, LILRB5, LIMD2, LIMK2, LIN37, LIPA, LIPF, LIPK, LITAF, LKAAEAR1, LMNB1, LMO2, LMO3, LMTK1, LPAR2, LPAR4, LPIN2, LRCOL1, LRFN4, LRG1, LRRC37A3, LRRC4C, LRRC7, LRRC72, LRRC9, LRRK2, LRTM1, LRTM2, LVRN, LY6D, LY6E, LY6G6F-LY6G6D, LY96, LYN, LYPD4, LYPD8, LYRM7, LYZL6, MAB21L3, MAFF, MAGEA2B, MAP1LC3B2, MAP2K3, MAPDA, MAPT, MARCKSL1, MATN1, MBOAT2, MBOAT7, MCCD1, MCEMP1, MCTP2, MCUB, MDK, MEFV, MEIKIN, MEIOB, MEX3D, MFAP2, MICB, MIIP, MIMS2, MIURF, MKI67, MLC1, MLKL, MLLT6, MMP17, MMP25, MMP26, MNDA, MOV10, MRGPRX4, MROH2A, MRPL41, MS4A14, MS4A15, MS4A4A, MSMP, MSR1, MSRB1, MSX1, MT-ATP8, MT-ND3, MT1H, MT1HL1, MT2A, MT4, MTFR2, MTHFS, MTSS1, MUC7, MUSTN1, MX1, MX2, MXD3, MYBL1, MYBPC2, MYBPC3, MYBPHL, MYH10, MYH7B, MYL1, MYO18B, MYO3B, MYOM1, MYOZ3, MYRFL, MZB1, NABP1, NADK, NAIP, NAMPT, NANOGP8, NBN, NCALD, NCAM1, NCF1, NCR1, NCR3, NDEL1, NDUFV3, NEDD8-MDP1, NEDD9, NELL1, NETO1, NEUROD1, NEUROD2, NFE2, NFIL3, NFKB2, NFKBID, NHS, NIM1K, NKAIN2, NKD2, NLRC5, NLRP12, NLRP5, NLRP6, NLRP9, NMI, NMNAT3, NMRK2, NOD2, NOG, NONO, NOTCH1, NPDC1, NPS, NPY1R, NR1I3, NR4A2, NRSN1, NRXN1, NSMAF, NT5C3A, NT5DC4, NTF4, NTM, NTNG2, NUB1, NUDT3, NUP214, NUPR1, NUTM2E, NXT1, OAS1, OAS2, OAS3, OASL, OLR1, OOSP1, OPCML, OPN1MW, OPRD1, OPTN, OR13D1, OR1F1, OR1L4, OR4A15, OR4A5, OR4K14, OR51I1, OR52B6, OR52D1, OR52I1, OR52K2, OR52M1, OR52N1, OR52N4, OR52W1, OR56B1, OR5K4, OR6K6, OR6N1, OR8G5, OR8H3, OSBPL1A, OSM, OSTN, OTOF, OTOG, P2RX5, P3H2, PABPC1, PABPN1L, PACSIN2, PADI2, PAG1, PAGE2, PALM2AKAP2, PALS2, PAPLN, PAQR8, PARP10, PARP12, PARP14, PARP8, PARP9, PAX5, PCDH9, PCDHA5, PCDHGA10, PCMTD2, PCSK5, PDCD1LG2, PDE2A, PDE6H, PDGFA, PDGFB, PDGFRB, PDGFRL, PDIA2, PDLIM7, PEDS1-UBE2V1, PELI1, PERM1, PEX16, PFKFB3, PGAP2, PGGHG, PGLYRP1, PGLYRP4, PGS1, PHACTR1, PHF11, PHF12, PHF21A, PHF21B, PHGR1, PHOSPHO2, PHRF1, PIGY, PIK3IP1, PIK3R5, PITPNM3, PKDCC, PLA2G12B, PLA2G15, PLA2G2A, PLAAT2, PLAAT4, PLAUR, PLCB2, PLEKHG2, PLEKHG6, PLEKHN1, PLGLB1, PLIN4, PLIN5, PLLP, PLPP4, PLSCR1, PLSCR2, PLXNC1, PMAIP1, PMCH, PML, POLG, POMC, POU3F1, PP2D1, PPARG, PPCDC, PPEF2, PPM1K, PPM1N, PPP1R10, PPP1R1B, PPP1R3B, PPP1R9A, PPY, PRAC1, PRIM2, PRIMPOL, PRKCB, PRKCH, PRKG1, PRL, PRM3, PRMT7, PRND, PROCR, PROM2, PRR4, PRRX2, PRSS37, PRTN3, PSD, PSG11, PSG3, PSG9, PSMB10, PSMB8, PSMB9, PSME2, PTCH2, PTEN, PTGES3L-AARSD1, PTGIR, PTGS2, PTMS, PTPRCAP, PTPRE, PTTG2, PTX3, PTX4, PYDC1, PYDC2, PYGM, PZP, QPCT, QRICH2, QTGAL, RAB12, RAB24, RAB3IL1, RAB41, RACGAP1, RACK1, RAG2, RAMP3, RAP1GAP, RARRES2, RASD1, RASGRF1, RASGRP2, RASGRP4, RASL10B, RASL12, RASSF4, RBCK1, RBKS, RBM23, RBMS3, RBMY1D, RBP7, RCVRN, RDH8, REC8, REM2, RERG, RERGL, RETNLB, REXO5, RFX4, RGS13, RGS16, RGS2, RHBDF2, RHOH, RIGI, RIMBP3, RIMS1, RIPOR2, RLN3, RMI2, RNASE12, RNF128, RNF144A, RNF148, RNF17, RNF213, RNF24, RNF25, RNLS, ROM1, RPGR, RPL13, RPL15, RPL19, RPL22, RPL23A, RPL3, RPL32, RPL35, RPL36A-HNRNPH2, RPL4, RPL7, RPL8, RPL9, RPS14, RPS15, RPS17, RPS2, RPS29, RPS3A, RPS4X, RPS5, RPS6, RPS6KA6, RPS9, RRAD, RSAD2, RSPO3, RTEL1, RTN2, RTN4RL2, RTP4, RUBCNL, RUFY4, RUMY1, RXFP1, RXRA, RYR1, S100A8, S100A9, S100P, S1PR4, SACK1A, SAMD11, SAMD13, SAMD9, SAMD9L, SAMSN1, SAT1, SATL1, SBNO2, SCGB1C2, SCGB1D1, SCGB1D2, SCGB1D4, SCGB2A2, SCGB3A1, SCN1B, SCO2, SCYGR2, SCYGR6, SCYL3, SDC3, SDK2, SECTM1, SEL1L2, SELL, SEMA3B, SENP7, SERPINA1, SERPINA9, SERPINB1, SERPINE2, SERPINE3, SERPING1, SERPINI1, SERTM2, SET, SEZ6, SEZ6L, SFRP4, SGPP1, SH2B2, SH2D5, SH3GL2, SHBG, SHC2, SHFL, SHISA5, SHROOM1, SIGLEC1, SIGLEC12, SIGLEC14, SIGLEC5, SIPA1L1, SIRPA, SIRPB1, SIRPD, SLC11A1, SLC12A1, SLC12A5, SLC16A1, SLC16A3, SLC19A1, SLC1A3, SLC22A1, SLC22A17, SLC25A28, SLC25A37, SLC25A47, SLC25A48, SLC25A6, SLC2A14, SLC2A2, SLC35D3, SLC35F2, SLC38A11, SLC38A5, SLC43A1, SLC4A9, SLC6A15, SLC7A4, SLC8A2, SLC9A2, SLC9A8, SLFN5, SLITRK2, SLITRK4, SLX9, SMC4, SMCHD1, SMCO2, SMCP, SMIM10L3, SMIM22, SMIM24, SMIM40, SMR3B, SMTNL1, SMURF2, SNAP91, SNRPD2, SNX31, SOCS3, SP100, SP110, SP140, SP140L, SPACA1, SPACA5B, SPACA7, SPACDR, SPAG11B, SPATA32, SPATS2L, SPDYE21, SPDYE4, SPIC, SPINK1, SPINK5, SPINK9, SPP2, SPRED3, SPRR2B, SPRR3, SPTA1, SRGAP1, SRSF12, SSH1, SSNA1, SSTR3, SSX1, ST3GAL2, ST8SIA6, STAG2, STAR, STARD6, STAT1, STAT2, STAT5A, STAT5B, STC2, STMN2, STUM, STX3, STX4, SULT2B1, SULT6B1, SUN2, SUSD4, SV2A, SVEP1, SVIL, SYNPO, SYT12, TAC1, TACR1, TAF11L6, TAF9, TAFA1, TAGAP, TAMALIN, TANK, TAP1, TAP2, TAS2R14, TAS2R40, TAS2R60, TBC1D3E, TBX19, TBX3, TCIRG1, TCL1A, TDO2, TDRD5, TDRD7, TDRD9, TECPR2, TENM2, TENT5A, TFF1, TFF3, TG, TGM2, TGM3, TGM7, THBD, THBS3, THBS4, THRSP, TICAM2, TIGIT, TIMD4, TIMM10, TIPE2, TLDC2, TLE4, TLR1, TLR10, TLR4, TLX1, TMCC3, TMEM100, TMEM131L, TMEM140, TMEM150B, TMEM184B, TMEM185B, TMEM252, TMEM255B, TMEM265, TMEM31, TMEM38A, TMEM86B, TMEM88, TMPRSS11B, TMPRSS11D, TMSB10, TMSB4X, TNFAIP2, TNFAIP6, TNFRSF10B, TNFRSF10C, TNFRSF11B, TNFRSF17, TNFRSF1A, TNFRSF8, TNFSF10, TNFSF13B, TNFSF14, TNFSF8, TNNT3, TOM1, TOMM40L, TOR1B, TOX3, TP53, TRAF3IP3, TRANK1, TRAPPC11, TRARG1, TREH, TREML1, TREML2, TREML4, TREX1, TRIB1, TRIM14, TRIM15, TRIM21, TRIM22, TRIM25, TRIM38, TRIM5, TRIM55, TRIM69, TRIM72, TRMT1, TRMT2B, TRMT9B, TRO, TRPC6, TRPV5, TSHZ2, TSLIG1, TSPO2, TSPOAP1, TTC21A, TTLL8, TULP2, TULP4, TXLNA, TYMP, TYR, TYRP1, TYW3, UACA, UBA7, UBB, UBD, UBE2L6, UBE2U, UBQLN3, UBQLNL, UBR1, UCKL1, UGT2A1, UGT3A2, ULBP3, UMAD1, UNC13A, UNC13C, UNC13D, UNC5A, USP15, USP18, USP32, USP35, UTS2, VAMP5, VASP, VAV1, VAX1, VMO1, VPREB3, VPS13D, VPS9D1, VSNL1, VSTM2A, WARS1, WDR64, WDR70, WDR74, WDR91, WFDC13, WFDC3, WFDC5, WFDC8, WFDC9, WNT10B, WNT2B, WSB1, XAF1, XCL2, XPO6, XRN1, ZBP1, ZBTB20, ZBTB7B, ZC3H12A, ZC3H6, ZC4H2, ZCCHC18, ZCCHC2, ZFP36, ZFP69, ZFPM1, ZNF114, ZNF117, ZNF200, ZNF276, ZNF280B, ZNF302, ZNF317, ZNF354B, ZNF366, ZNF429, ZNF438, ZNF442, ZNF454, ZNF470, ZNF585B, ZNF66, ZNF687, ZNF705A, ZNF728, ZNF77, ZNF90, ZNF91, ZNFX1, ZNG1C, ZNG1E, ZPR1, ZYG11A

Column: sj-xlsx-2-bbi-10.1177_11779322251325390.xlsx-Table_12-Unnamed_8
Genes (33): ACE2, AGRN, B2M, CASR, CHMP5, CHST4, CNP, CXCL11, CXCL9, EPSTI1, GPR171, H2AC16, H3C12, H4C11, HLA-DMA, HLA-DRB1, HLA-F, IFITM1, IRF9, LIPA, LY6E, MDK, MICB, NMI, PDGFRB, PML, PRMT7, RIGI, RPL37A, SACK1A, SERPING1, SLC1A3, TNFSF10
